Paper: PMC8841667
Source: Rummagene, which extracts columns of genes from supplementary tables. Genes are given as human symbols even where the study used another organism, and not in the table's order.

Column: Table_4.xlsx-Sheet1-name; Table_4.xlsx-Sheet1-shared_name
Caption: with a degree ≥10 were selected from the PPI network as hub genes ( **Supplementary Table 4**)  Hub genes screened from the protein–protein interaction network  Click here for additional data file
Genes (297): KLK4, GGTLC3, PPFIA2, ADRA1A, IQGAP3, SNAP91, MYBPH, RELN, MYCN, FOXP3, EPHA6, SEMA3D, CALB1, PAEP, DLGAP5, CNTN1, AFP, CTRL, A1BG, KIF1A, MYL2, CADPS, KCNC1, FGF13, MUC5B, TCEAL6, CTRB2, NRN1L, FCGR3B, CRX, VEGFD, ELANE, LRRC7, KLK3, FGF10, AGTR1, MMP7, MYO15A, DLGAP2, ART4, FOXP2, ENAM, E2F1, MYBPC1, USH1C, TAC1, FGF4, KCNQ3, AMBP, CHRNA3, C8B, FAIM2, MC4R, ALDH8A1, CPA2, HBA1, DNAH8, CCL22, CDT1, SKA1, KIF20A, DSCAM, HPX, DPP6, VIPR1, SYN2, CADM2, CXCL10, ACTC1, GALNT4, CTNNA3, TERT, XPNPEP2, GABRB1, UNC5A, CACNA1A, PROM1, CD207, MYH7, RYR2, SLC1A7, FTCD, BUB1, RTEL1, ALOX15, CCL21, KLRK1, GRIA4, ULBP2, STRC, NTRK1, ART3, COL4A6, PCK1, CHL1, DES, CCR6, ITIH3, TMC1, ACSBG2, SLIT1, H4C9, LY6K, KCNT1, KRT5, CXCR5, TBX1, ACTA1, NPPA, NTNG1, DLG2, SPTA1, SLC17A7, HPCAL4, MB, CPA1, GPC3, NFASC, NOS1, PLP1, ALB, CDH2, CCL16, PLA2G12B, CHRDL1, CA4, TBX5, HCRTR1, DLX2, TLR9, ANG, CYP19A1, CCL18, CTRB1, GABRB2, PTPRN, B3GNT3, IL4I1, ADCY2, HAPLN2, COL6A6, REN, MYBL2, TPX2, CKM, CD68, FGF17, ITGA2, KCNJ2, AOC1, NEGR1, LAMB3, TNNT3, ADGRL3, MGAM, MELK, HAND2, MUC4, GPR17, KCNA1, KCND2, GAD1, HPGDS, SERPINA3, CYSLTR2, MPO, PTPRZ1, IGF1, FGF7, CYP2E1, SCN10A, SCN2A, S100A12, LPA, GREM1, CLDN2, ST8SIA5, SERPINA5, DPP4, UTS2B, ADORA2A, KCND3, UNC13C, GTF2H2, ALK, IHH, UHRF1, MOBP, RPS10-NUDT3, CEP55, CFTR, ITIH4, ACTN3, KCNAB3, PON1, NLGN1, NPY5R, WNT11, CLDN14, ADGRV1, GAP43, SHANK1, KIF4A, HCN4, GLI1, ALDH1A2, RIMS1, VIPR2, TRPV1, MMP20, SLC6A3, CX3CR1, OTOF, CBS, COL24A1, CP, NMU, ACTN2, PTPRQ, RBFOX3, CNR1, BMPR1B, CHGA, GUCY2C, H4C14, MRAP, TNNI3, MMP9, PPP2R2C, SCN3A, B3GNT6, MKI67, MYL10, TMPRSS4, PDGFRA, MYBPC3, P2RY13, ATP1A4, NGEF, KCNE1, CNTN2, CYP1A1, POLR2F, PTGFR, PBK, GABRA1, WNT8A, LINGO2, KCNJ5, AKR1C1, FGF22, NEB, EPHA5, CPNE6, DDC, DCC, COL2A1, MSH5, RASGRF1, ABCC8, NPW, OMG, DNAH9, KCNIP1, PAH, HP, LPAR5, AMY2A, CACNA1B, PIK3R2, CTNND2, CNTN5, TNNT2, MEIS1, HRG, COL20A1, GABRD, TLR7, HGF, KCNJ6, NPHS1, ANK2, CHAT, CHRNA4, LMX1B, RMI2, KPNA7, ASF1B, KCNA2, EEF1G, AOX1, APLN, ADRA1D, ATP2B2, CRH, MYL3, TF

Column: Table_3.xlsx-Module_Gene_cor_hubgene_1-Gene
Caption: the selection of hub genes and identified 222 hub genes among the DEGs ( **Supplementary Table 3**)  Hub genes screened from differentially expressed genes by weighted gene coexpression network analysis  Click here for additional data file
Genes (176): RGPD5, FOXR1, COL6A5, SLC34A1, STXBP5L, CALHM4, ACSBG1, CEP55, OMD, SLC9A4, KCNQ3, CD300LF, IQGAP3, CXCL10, WSCD2, PRR15, DLGAP5, MFAP5, PLEKHD1, CKM, DPP6, AKNAD1, WNT10A, TIFAB, SLC24A5, MAPK4, FAM180A, GSG1L, BUB1, CLEC18A, SVEP1, BEND4, NOTO, ST6GALNAC5, HAP1, EXD1, DPT, MUSTN1, PBK, CD180, MKI67, JAKMIP3, FGF10, C12orf42, PODN, LINGO2, TMPRSS4, LRP1B, ART3, SH2D6, LAMB3, CCDC185, ABCA6, ACTN2, SLC12A3, SLC22A31, SKA1, ANKUB1, HOXA13, DIO3, HPGDS, SCML4, WDR49, MELK, CXCR5, MASP1, FOXB1, SHOX, ASF1B, TCF23, NECAB2, BNIP5, CADM2, PITX1, TGM7, KIF4A, GOLGA8O, MUC19, MPPED2, CYP2S1, PLEKHN1, TRPA1, ZMAT4, KIAA2012, ADGRV1, MRO, SYT12, SCN10A, OSR1, CDH7, GRHL3, AQP7, PRDM7, TPX2, ATP2B2, TREM2, PI16, TASL, SCARA5, GOLT1A, LIPH, SLC1A7, RBFOX3, LY86, LRRN4CL, CDH16, IL4I1, FAM135B, CDH3, MRAP, POU3F2, POU6F2, NECTIN4, SEMA3D, ACTA1, AKR1C2, NGEF, MUC17, TNNT3, TRIM9, MYBPC1, ATP1B4, TENM1, VIT, MYL2, TRIM72, USH2A, GJB3, MYLK3, ABCA9, XPNPEP2, DNAAF1, KIF20A, FOXP3, TRIM71, B3GNT3, RGPD1, MYH7, DCSTAMP, SAG, ZCCHC12, FBXW10B, P2RX5, MYOT, OGN, RXRG, ACSL6, FUT6, ACTN3, CHRNA7, TMPRSS6, ENTHD1, AMBP, CRX, CLEC18C, CDH12, TMEM92, POTEE, GABRB2, KCNAB3, CYP4F3, SYNPO2L, GLP2R, EIF4E1B, BLK, ICAM3, GLT1D1, MYOZ3, TRPC7, KRT80, OSR2, ACTC1, GRIN2B, MRLN, CRYM, TRPM8

Column: Table_5.xlsx-Cox_batch_result-Tag
Caption: for DFS (the patients were grouped by median ASF1B expression) ( Figure 7A and **Supplementary Table 5**)  Survival analysis of hub genes  Click here for additional data file
Genes (47): TPX2, KIF4A, ATP2B2, FOXP3, PBK, ACTC1, GABRB2, KCNAB3, ACTN2, TMPRSS4, ART3, SEMA3D, ASF1B, SLC1A7, IL4I1, CXCR5, ACTA1, AMBP, SCN10A, SKA1, TNNT3, FGF10, DPP6, CADM2, KCNQ3, BUB1, LINGO2, RBFOX3, IQGAP3, XPNPEP2, MYL2, MKI67, MRAP, LAMB3, CKM, ACTN3, HPGDS, MYH7, B3GNT3, NGEF, CRX, CXCL10, DLGAP5, MELK, KIF20A, CEP55, MYBPC1
